Paper: PMC3642067
Source: Rummagene, which extracts columns of genes from supplementary tables. Genes are given as human symbols even where the study used another organism, and not in the table's order.

Column: pone.0063120.pdf-0-Gene_Symbol
Genes (10): TNF, ACTB, MMP3, VEGFA, COMP, PTGES, A2M, IL6, ACAN, MMP13
